Source: Rummagene, which extracts columns of genes from supplementary tables. Genes are given as human symbols even where the study used another organism, and not in the table's order.

Genes (12): ASF1B, CDC20, CDCA8, CPT1B, DLGAP5, E2F2, HMGA1, NPM3, PAFAH1B3, PLK1, TNNT1, ZP3
Column: fmed-12-1576375.nxml-Table_1-Genes; fmed-12-1576375.nxml-Table_2-Target; Supplementary_file_2.xlsx-S5-Common_12_Upregulated_Genes; Supplementary_file_2.xlsx-S29-Drug_Binding_Site_Information_of_the_12_Common_Upregulated_Targets

Genes (22): A2M, ALAS2, CA1, CALCRL, CPA3, DTHD1, FCER1A, GCSAML, GIMAP7, GRIK4, HBA2, HBB, HEMGN, IL33R, IL5RA, ITM2A, LRRK2, MS4A2, PZP, SLC14A1, SLC4A1, ST8SIA6
Column: Supplementary_file_2.xlsx-S5-Common_23_Downregulated_Genes

Genes (11): ASF1B, CDC20, CDCA8, CPT1B, DLGAP5, E2F2, HMGA1, NPM3, PAFAH1B3, PLK1, TNNT1
Column: Supplementary_file_2.xlsx-S22-Table_S22_Median_Depmap_Probability_score_for_the_DEGs_Up_and_Downregulated_of_Lung_cancer_cell_lines

Genes (21): A2M, ALAS2, CA1, CALCRL, CPA3, DTHD1, FCER1A, GCSAML, GIMAP7, GRIK4, HBB, HEMGN, IL33R, IL5RA, ITM2A, LRRK2, MS4A2, PZP, SLC14A1, SLC4A1, ST8SIA6
Column: Supplementary_file_2.xlsx-S22-Unnamed_3

Genes (23): A2M, ALAS2, CA1, CALCRL, CCDC141, CPA3, DTHD1, FCER1A, GCSAML, GIMAP7, GRIK4, HBA2, HBB, HEMGN, IL33R, IL5RA, ITM2A, LRRK2, MS4A2, PZP, SLC14A1, SLC4A1, ST8SIA6
Column: Supplementary_file_2.xlsx-S23-Cox_regression_result_for_common_23_downregulated_genes_in_TCGA-LUAD_cohort; Supplementary_file_2.xlsx-S24-Cox_regression_result_for_common_23_downregulated_genes_in_TCGA-LUSC_cohort

Paper: PMC12014433
